Paper: PMC10079878
Source: Rummagene, which extracts columns of genes from supplementary tables. Genes are given as human symbols even where the study used another organism, and not in the table's order.

Column: fonc-13-1015358.nxml--Description
Caption: CD86, CSF1R, CCL2, CD68, IRF5, PTGS2, CD163, VSIG4, and MS4A4A (p s < 0.05). **Table 3**  Correlation analysis between scavenger receptor class A member 5 (SCARA5) and immune cell-related genes and markers in Gene Expression Profiling Interactive Analysis (GEPIA)RMonocyteCSF1RTAMCD68M1 macrophageIRF5PTGS2M2 macrophageVSIG4MS4A4A
Genes (7): CSF1R, PTGS2, STIM1, IRF5, MS4A4A, VSIG4, CD68
